Paper: PMC9511995 (part 1 of 2)
Source: Rummagene, which extracts columns of genes from supplementary tables. Genes are given as human symbols even where the study used another organism, and not in the table's order.

Column: NIHMS1625804-supplement-Table_S6.xlsx-siRNA_selected_hits-Table_S6_Related_to_Figure_4_and_Figure_S4_siRNA_screen_selected_hits
Caption: siRNA-mediated gene silencing screen of metabolic targets in a subset of PDCLs (Figure S4A; **Table S6**)
Genes (381): AAK1 ACADL ACO2 ACP1 ACP2 ADSS2 AK3 AKT2 AKT3 ALDH18A1 ALDH1A1 ALDH1A3 ALDH7A1 ALDOA ALPK3 ALPL AMD1 APC APOE ARG2 ARL2 ASRGL1 ATP5F1C ATP5F1E ATP5ME ATP5PB ATR AURKA AURKB BBOX1 BCKDHA BCR BMPR1A BRAF BRCA1 BRD2 BRD4 BTK BUB1B BUD23 CAD CALM2 CALM3 CAMK1 CAMK2N1 CAP2 CBLC CDC25C CDC73 CDH1 CDK11A CDK11B CDK18 CDK5R1 CDK5R2 CDK9 CDKL4 CDKN2D CERT1 CFLAR CHAF1A CHEK1 CHKA CIB2 CIT CKM CKMT1B CLK3 CMAS COASY COQ3 COQ8B COX5A COX6A2 COX7A2 CPT1C CREB3L2 CROT CSF1R CSNK1G1 CSNK2A2 CSNK2B CTDP1 CYLD DCK DDB1 DDR1 DERA DGAT2 DGKA DGKI DGKQ DLG4 DPM3 DYNC1H1 ECD EEF2K EFNB3 EIF4E EIF4E2 EIF4G1 EIF4G2 ELF4 EME1 EP300 EPHA1 EPHA6 EPHB6 ERCC6 ERCC8 EXOSC10 EXT2 EYA2 FANCA FANCC FANCD2 FANCE FASN FGFR2 FGFR3 FGR FLOT1 FLT4 FN3KRP G6PC1 G6PC2 GALK1 GALK2 GALT GAPDH GART GATM GCAT GCK GLS2 GNPDA1 GPI GRK4 GTF2H1 GTF2H4 GUCY2D GUK1 H2AX HACL2 HK2 HOXA1 HPRT1 HSD17B10 HUNK IDH3B IDH3G IKBKB INPP4A INPP4B INPP5E INPP5J INPPL1 INSR IP6K3 IRS1 JAK2 KCNH2 KIT KMO KRAS KSR1 LDHC LMTK1 LMTK3 LPL MAGI1 MAOA MAP3K1 MAP3K7 MAP3K8 MAP3K9 MAP4K1 MAP4K5 MAPK1 MAPK13 MAPK4 MARK3 MASTL MAT2A MEN1 MIOX MLXIPL MNAT1 MPP2 MPP3 MSH4 MST1R MTCH1 MTCH2 MTMR4 MTOR MUSK MYLK2 NAGK NANS NDUFAB1 NEK11 NEK8 NME6 NOS3 NRBP1 NRBP2 NT5M NTHL1 NUDT1 NUDT11 NUDT3 NUP62 ODC1 OGDH PAFAH1B1 PAK1 PAK5 PALB2 PANK4 PCK1 PCNA PDGFRB PFAS PFKFB1 PFKFB3 PFKP PGAP1 PGD PGM1 PHPT1 PI4K2B PIGK PIGO PIGT PIGW PIGZ PIK3C2A PIK3C2G PIK3CA PIK3CB PIKFYVE PINK1 PIP4K2B PIPOX PISD PITX2 PKLR PKN2 PLK1 PLK4 PLPP1 PLPP3 PMAIP1 PMM2 PMS2 PMVK PNKP PNLIPRP2 POLE POLH POLK PPAT PPM1J PPOX PPP1CB PPP1CC PPP1R12C PPP1R15B PPP1R3B PPP2CB PPP2R2A PPP2R3B PPP3CC PRKAB1 PRKAB2 PRKACG PRKAG3 PRKAR1B PRKAR2B PRKCA PRKCD PRKCH PRKCZ PRKD2 PRKD3 PRKDC PRODH PRP4K PRPS1 PTK2 PTK2B PTK7 PTPN11 PTPN3 PTPN7 PTPRE PTPRH PTPRN PTPRS PXK PYCR1 RAD17 RAD51 RAF1 RBBP8 RECQL4 RECQL5 RHEB RIOK1 RIOK2 RPA1 RPA2 RPA3 RPS6 RPS6KA2 RPS6KA4 RPS6KB1 RRM2 SDHC SDHD SEC16A SET SFXN2 SFXN5 SHC1 SHC2 SLC16A3 SLC22A15 SLC22A16 SLC25A14 SLC25A15 SLC25A17 SLC25A18 SLC25A2 SLC25A26 SLC25A27 SLC25A29 SLC25A3 SLC25A36 SLC25A4 SLC29A1 SLC2A2 SLC2A6 SLC2A8 SLC7A5 SLX4 SMARCB1 SMG1 SNRK SNX9 SOS1 SRMS SRP72 STK11 STK35 STK39 STYXL1 SUOX SUV39H1 SYK TAF1 TAF1L TDP1 TOPBP1 TPK1 TRIB3 TRPM7 TSSK2 TSSK3 TSSK6 TTBK1 TTK UBE2N UCP2 WEE1 WRN XAB2 XRCC4 XRCC5 XRCC6

Column: NIHMS1625804-supplement-Table_S4.xlsx-Structural_Variants-Unnamed_45
Caption: analysis established that KRASG12D heterozygotes and homozygotes were present across both subtypes (Figure S1C; **Table S4**)
Genes (1843): A1CF AAGAB ABAT ABCA10 ABCA12 ABCA4 ABCA5 ABCA8 ABCB11 ABCB4 ABCB5 ABCC11 ABCC2 ABLIM3 ACACA ACAP2 ACBD4 ACER3 ACOT7 ACOT9 ACOXL ACSBG1 ACSF2 ACTG1 ACTN1 ACTN4 ACYP2 ADAM12 ADAM2 ADAM22 ADAM8 ADAM9 ADAMTS2 ADAMTS20 ADAMTS3 ADAMTSL1 ADARB2 ADCY9 ADGB ADGRB3 ADGRE3 ADGRL2 ADGRL3 ADIPOR1 ADK ADRA1D AEBP2 AFAP1L1 AFF1 AFF2 AFF3 AFG1L AFMID AGBL1 AGBL4 AGFG1 AGMO AGO3 AGPAT1 AGR3 AHNAK2 AKAP13 AKAP6 AKAP9 AKNAD1 AKT3 ALDH1A2 ALDH3A1 ALDH3A2 ALG11 ALK ALKBH5 ALMS1 ALPI AMN1 AMZ2 ANAPC10 ANAPC16 ANGPT4 ANK1 ANK2 ANK3 ANKFN1 ANKH ANKIB1 ANKRD11 ANKRD33B ANKRD36 ANKRD36C ANKRD44 ANKS1B ANKUB1 ANO3 ANXA4 AOPEP AP1S3 AP2B1 AP2S1 APBA1 APBA2 APCDD1L APCS APH1B APP APPBP2 ARF1 ARF4 ARFGAP3 ARHGAP15 ARHGAP24 ARHGAP26 ARHGAP27 ARHGAP42 ARHGAP6 ARHGDIB ARHGEF11 ARHGEF3 ARHGEF38 ARID1A ARID2 ARID3A ARID4B ARID5B ARIH1 ARK2C ARL13B ARL15 ARL5A ARMH1 ARMH3 ARNT2 ARPP21 ARSG ASAP2 ASB8 ASCC1 ASIC2 ASIC4 ASPSCR1 ASTL ASXL2 ATG10 ATN1 ATP13A4 ATP1A1 ATP1B2 ATP2A2 ATP2B1 ATP2B2 ATP5F1D ATP5MG ATP6V0A1 ATP6V1B2 ATP9A ATP9B ATPAF1 ATR ATRNL1 ATRX ATXN10 ATXN7 AUTS2 AXDND1 AZIN1 B3GLCT B4GALNT2 B4GALNT3 B9D1 BAALC BAG3 BAIAP2 BAIAP2L1 BANK1 BANP BAP1 BARX2 BASP1 BBS4 BBS9 BBX BCAS3 BCAS4 BCL2L2-PABPN1 BICC1 BICD1 BLK BLMH BLTP3A BMP6 BMPR1B BMPR2 BNC2 BNIP3L BORCS5 BRCA1 BRCA2 BRIP1 BRME1 BRPF3 BTBD1 BTBD8 BTBD9 BTRC BUB1 C10orf90 C19orf38 C19orf53 C1RL C2 C22orf23 C2CD3 C5 C5orf34 C7 C8orf34 C9 CA10 CA12 CAAP1 CABIN1 CABLES2 CACNA1A CACNA1B CACNA1D CACNA1G CACNA1I CACNA2D3 CACNB4 CACNG4 CACNG5 CADM2 CADPS2 CALCOCO2 CALD1 CALN1 CAMK4 CAMTA1 CAND1 CAPN15 CAPN8 CAPRIN1 CARD11 CARMIL1 CASK CASP8 CASS4 CATSPERB CBLB CBX1 CBX5 CCAR2 CCDC102B CCDC12 CCDC141 CCDC171 CCDC178 CCDC33 CCDC39 CCDC40 CCDC57 CCDC59 CCDC6 CCDC7 CCDC77 CCNL2 CCNY CCR3 CCSER1 CCSER2 CCT3 CCT7 CD109 CD36 CD47 CD55 CD72 CDC34 CDC42BPA CDC6 CDC73 CDH12 CDH13 CDH18 CDH19 CDH2 CDH22 CDH4 CDK11A CDK14 CDK17 CDK19 CDK8 CDKAL1 CDKL3 CDKN2A CDON CDR2L CEACAM21 CEACAM3 CELF2 CENPF CENPQ CEP112 CEP128 CEP170 CEP70 CEP72 CEP76 CEP85 CEP95 CFAP161 CFAP65 CFAP69 CGNL1 CHCHD3 CHD8 CHFR CHMP2B CHN1 CHODL CHP1 CHRNB2 CHRNB3 CHST12 CHST8 CIAO2A CIB2 CIB4 CIT CKAP2L CLASRP CLIC6 CLIP2 CLNK CLNS1A CLOCK CLVS1 CMIP CNBD1 CNIH3 CNTD1 CNTLN CNTN5 CNTNAP2 CNTNAP5 COIL COL14A1 COL18A1 COL22A1 COL24A1 COL4A4 COL5A2 COL6A5 COL8A2 COMMD1 COMMD7 COPZ2 COQ8B COX15 CPB1 CPE CPM CPNE4 CPNE8 CPQ CPT1C CR1L CRACDL CRAT CREB5 CREBBP CRHR1 CRISP3 CRPPA CRTC3 CSE1L CSMD1 CSMD2 CSMD3 CSNK1E CSNK1G1 CSRP3 CSTPP1 CTCF CTNNA2 CTNNA3 CTNNBIP1 CTNND2 CTTNBP2NL CUEDC1 CUL4B CWC22 CWC27 CYP2A7 CYP2C18 CYP2C19 CYP2F1 CYP39A1 CYP3A43 CYTH1 CYTH3 CYYR1 DAB1 DAB2IP DAG1 DAPK2 DCAF12 DCAF8L2 DCBLD1 DCC DCDC1 DCDC2 DCLK1 DCUN1D5 DDHD1 DDX23 DDX3X DEAF1 DEK DENND1A DENND2B DENND2C DENND3 DENND5B DENND6A DEPDC5 DERA DEUP1 DGKB DHTKD1 DHX8 DIAPH2 DIAPH3 DIP2B DIS3L2 DISC1 DIXDC1 DLC1 DLG1 DLG2 DLGAP1 DLGAP2 DLX3 DMD DMTF1 DMXL2 DNAAF11 DNAH14 DNAH17 DNAH2 DNAH3 DNAH7 DNAI1 DNAI4 DNAJB6 DNAJC11 DNAJC7 DNAL1 DNHD1 DNM1L DNM3 DOC2B DOCK10 DOCK3 DOCK4 DOCK8 DOCK9 DPP6 DPPA4 DPY19L4 DPYD DPYSL2 DRAM1 DRAM2 DRC11 DSCAM DSCAML1 DSG3 DST DTHD1 DTX1 DUS2 DUSP22 DUSP26 DUSP29 DYNC1H1 DYNC2H1 DYRK1A EBF1 EBF3 ECE1 ECT2 EDEM2 EDEM3 EFCAB13 EFCAB14 EGFR EHBP1 EHMT1 EIF2AK2 EIF2S3B EIF4G3 EIPR1 ELAPOR2 ELF1 ELFN1 ELFN2 ELMO1 ELOVL6 ELP4 EMILIN2 ENDOD1 ENOPH1 ENOX2 ENTPD3 EPAS1 EPB41L2 EPB41L3 EPC1 EPCAM EPHA6 EPHB4 EPN1 EPN2 EPS8 EPS8L3 EPSTI1 EPYC ERBB4 ERC1 ERCC1 ERG ERN1 ERP44 ERV3-1 ESCO1 ESR2 ESRP1 ESRRG ETFB ETS1 ETV4 EVI5 EVL EXD1 EXOC4 EXOC6B EXOSC10 EXT1 EYA3 EYA4 EYS EZH1 F10 F11R F13A1 F3 F8 FAF1 FAH FAM117A FAM135B FAM174B FAM177A1 FAM222B FAM227B FAR2 FASN FBF1 FBN3 FBXL17 FBXL20 FBXO21 FBXO42 FBXO8 FBXW11 FCHSD2 FER1L6 FGA FGD5 FGF12 FGFR1 FGGY FHAD1 FHIP1A FHIT FHOD3 FIG4 FIP1L1 FKBP5 FLVCR2 FMN1 FMN2 FMNL1 FMO1 FN3KRP FNTA FOCAD FOXJ3 FOXK1 FOXK2 FOXM1 FOXN3 FOXO3 FOXO6 FOXP1 FOXP2 FOXRED1 FRAS1 FRG1 FRMD4A FRMD4B FRMD5 FRMPD1 FRYL FSIP1 FSTL5 FUT8 GAA GAB2 GAB4 GABRB1 GABRB2 GABRB3 GABRG3 GALK1 GALNT12 GALNT13 GALNT14 GALNT17 GALNT5 GALNTL6 GATA4 GATA6 GCK GCLC GCNT3 GCSAML GDAP2 GDE1 GDF15 GDPD1 GFPT2 GFRAL GGA1 GIPC3 GLCCI1 GLI2 GLIPR2 GLIS1 GLIS3 GLRA3 GLYAT GMDS GNA13 GNAL GNAQ GNG2 GNG7 GNGT1 GOLGA8A GON4L GOSR2 GPATCH2 GPATCH8 GPBP1 GPC5 GPC6 GPCPD1 GPHN GPM6A GPNMB GPR158 GPR179 GPR39 GPRC5C GPRC6A GRB10 GRB14 GRB2 GREB1L GREM2 GRID1 GRID2 GRIK1 GRIK2 GRIK4 GRIN2A GRIN2D GRIP1 GRK2 GRK4 GRM5 GRM7 GRM8 GSAP GSDMD GSPT1 GSTM4 GTF2F2 GTF3C4 GTPBP10 GUCA1A GUCY1B1 GYG1 HAO2 HAUS6 HBEGF HBS1L HCK HCN1 HCN2 HCRTR2 HDAC4 HDAC5 HEATR6 HECTD4 HECW2 HELLS HELZ HGS HIKESHI HIP1 HIPK3 HIVEP3 HLF HLTF HMG20A HMGCLL1 HMGCR HMMR HNRNPUL1 HOXD11 HOXD3 HPCAL4 HPSE2 HRH1 HS2ST1 HS3ST3B1 HS3ST5 HSD17B1 HSF2BP HSF5 HYDIN IARS1 ICA1 IDE IFT38 IFT57 IFT74 IFT80 IGSF11 IKZF2 IL15 IL1RAPL1 IL1RAPL2 IL23R IL2RB IL34 IL36B IL36R IL7 ILDR2 ILRUN IMMP2L IMPACT INAVA ING5 INO80 INO80D INPP4B INPP5A INPP5B INTS7 INTU IPO11 IQCH IQCK IQSEC1 IQUB IRAK1BP1 IREB2 IRF4 ITCH ITFG1 ITGA3 ITGA8 ITGB3 ITGB5 ITGB8 JAZF1 JMJD1C JMJD6 JPH1 KALRN KANK4 KANSL1 KAT7 KATNAL1 KAZN KCNA2 KCNAB1 KCNB2 KCND3 KCNH5 KCNH8 KCNIP4 KCNJ16 KCNJ6 KCNMA1 KCNN3 KCNS3 KCNU1 KCTD16 KCTD20 KCTD8 KDELR3 KDM1A KDM4C KDM5A KDM6A KHDC1 KHDRBS2 KIAA0319L KIAA0753 KIAA0825 KIAA1191 KIAA1217 KIF11 KIF16B KIF1B KIF21B KIF24 KIF26B KIF3C KIF4A KIF6 KIFAP3 KIRREL3 KL KLF5 KLHL1 KMT2C KPNA1 KRIT1 KRT4 KRT84 KTN1 KYAT3 KYNU L3MBTL4 LAD1 LAMA3 LAMB4 LAMC1 LAMP1 LARP1B LDAH LDHC LDLRAD3 LGI2 LGR4 LGR5 LHFPL3 LIN52 LINGO1 LINGO2 LIPC LIPH LIPI LITAF LMBR1 LMNB2 LMO7 LNPEP LPO LPP LRBA LRCH1 LRCH3 LRFN2 LRIG2 LRMDA LRP1B LRP6 LRRC23 LRRC3B LRRC4C LRRC9 LRRFIP2 LRRTM4 LSAMP LSM11 LSM12 LSS LTBP2 LTBP3 LUC7L2 LUC7L3 LUZP2 LYN LZTS1 M1AP MAB21L3 MACC1 MACF1 MACROD2 MACROH2A1 MAD1L1 MAG MAGI1 MAGI2 MAGI3 MALRD1 MAML2 MAML3 MANSC1 MAP1LC3B MAP2K4 MAP2K6 MAP3K1 MAP3K10 MAP3K11 MAP3K13 MAP3K15 MAP3K2 MAP3K21 MAP3K7CL MAP4K1 MAPK8IP3 MAPKAPK2 MAPT MARK2 MAST4 MATN1 MBNL1 MBNL2 MBOAT1 MBTD1 MCF2L MCM10 MCTP1 MCUB MDGA2 ME2 MECOM MED13 MED16 MED24 MEIS2 MELK MEP1A MET METAP1D METTL15 METTL9 MEX3C MGAT4C MGAT5 MGAT5B MGLL MGMT MIB1 MID1 MID2 MIDEAS MINDY4B MIPOL1 MKLN1 MLIP MLLT1 MLLT10 MLLT3 MMP16 MMP20 MNAT1 MON2 MORC1 MOV10 MPP3 MRC1 MREG MRM1 MROH1 MROH7 MROH9 MRPL58 MRPS23 MRPS6 MRPS7 MRPS9 MSI2 MSRA MSRB3 MTA3 MTAP MTCL1 MTDH MTMR3 MTPN MTUS1 MTX1 MUC17 MUC22 MUSK MYBL2 MYCL MYH13 MYL12B MYLK MYLK4 MYO18A MYO1A MYO1D MYO1E MYO3A MYO9A MYOCD MYRFL MYT1L N4BP2 NAALADL2 NALCN NALF1 NAP1L4 NAPG NARF NARS2 NASP NAV2 NBEA NBR1 NCALD NCAM2 NCAPG NCAPG2 NCOA2 NEB NEBL NECAB1 NECAP1 NECTIN1 NEGR1 NEK1 NEK3 NEK7 NELL2 NEMF NEO1 NETO1 NF1 NF2 NFASC NFIB NFIC NFIX NFRKB NFYC NHEJ1 NHS NHSL1 NINJ2 NKAIN2 NKAIN3 NLGN1 NNMT NNT NOL11 NOL4 NOMO1 NOS2 NOTCH2 NOX4 NPC1 NPEPPS NPHP4 NPTX2 NR1H4 NR2C1 NR2F1 NR6A1 NREP NRG1 NRG2 NRG3 NRG4 NRIP1 NRXN1 NRXN2 NRXN3 NSF NSUN7 NTM NTNG1 NUBPL NUCB2 NUDT3 NUDT4 NUMBL NUP210L NUP98 NWD1 NXN NXPH1 NXPH2 OCA2 ODAD2 OLFM3 OMA1 OPA3 OR2L13 OR4M2 OR52A1 OR5M11 OS9 OSBPL1A OSBPL5 OXR1 P3H1 P3H4 PABPC1 PAG1 PAK1 PAK5 PAK6 PALLD PALM2AKAP2 PALMD PAM PAQR5 PARD3B PARL PARP6 PARVA PATE1 PATJ PATL1 PAX5 PBRM1 PC PCBP3 PCDH10 PCDH15 PCDH19 PCDH7 PCNT PCSK5 PCTP PDE11A PDE4B PDE4D PDE4DIP PDHX PDIA5 PDK2 PDS5A PDS5B PDSS1 PDSS2 PDXK PDZD2 PEAK1 PEG10 PGAP4 PGLS PGS1 PHACTR1 PHACTR3 PHF2 PHF20L1 PHF21A PHF6 PHLPP1 PI16 PIGL PIGX PIK3CB PIK3R3 PIKFYVE PIR PITPNC1 PITPNM2 PKHD1 PLA2G4A PLA2G4C PLCB1 PLCB4 PLCG1 PLCL1 PLCZ1 PLD1 PLEC PLEKHA5 PLEKHA6 PLEKHG3 PLEKHG4B PLEKHM3 PLK5 PLPPR4 PLXNA4 PLXNB2 PLXNC1 PM20D1 PMEL PMEPA1 PMFBP1 PNO1 PNPLA7 POC1A POC1B POLD3 POLQ POLR2A POLR3A POLR3C POLR3G PON1 PON2 POU2AF1 POU5F1B PP2D1 PPARA PPFIA1 PPFIA2 PPL PPM1B PPM1D PPM1E PPP1R12B PPP1R13L PPP1R1B PPP1R21 PPP4R4 PPP6R2 PPP6R3 PRDM15 PRDM16 PRKCA PRKCI PRKD3 PRKG1 PRKN PRPF8 PRPSAP2 PRR14L PRRC2B PRTN3 PSD3 PSEN1 PSG3 PSIP1 PSMD5 PSMF1 PSTPIP1 PSTPIP2 PTBP2 PTEN PTGES3 PTK2 PTK2B PTN PTPN1 PTPN14 PTPN9 PTPRB PTPRC PTPRD PTPRG PTPRM PTPRN2 PTPRQ PTPRZ1 PUM1 PUM2 PUM3 PWWP2B PXDNL PXT1 QSER1 QTMAN RAB10 RAB11FIP3 RAB11FIP5 RAB26 RAB27B RAB2A RAB37 RAB3IP RAB40B RAB4B RAB5A RAB6A RAB8B RABGAP1L RAD18 RAD51B RAD51C RAD54B RAD54L RAI1 RAI14 RALGAPB RALYL RAMP3 RANBP17 RAP1GDS1 RAPGEF2 RARRES1 RASA2 RASGEF1C RASGRP3 RB1 RBBP5 RBBP8 RBCK1 RBFOX1 RBFOX3 RBKS RBM23 RBM46 RBMS3 RDH8 REC114 RECK RELN RERE RETREG1 RETREG3 REV3L REXO1 RFC2 RFX3 RGMA RGPD2 RGS10 RGS12 RGS3 RGS6 RGS9 RHBDF2 RHOA RHOD RHPN2 RIC1 RIC3 RIMS1 RIMS2 RIPK1 RIT2 RNF139 RNF169 RNF170 RNF19A RNF213 RNF216 RNF220 RNF38 RNF4 RNF43 RNLS ROBO1 ROBO2 ROCK1 ROPN1L ROR1 RPGRIP1 RPL37A RPN1 RPRD1A RPS24 RPS6KA6 RPS6KB1 RPTOR RREB1 RSBN1 RTCA RTN3 RTN4IP1 RUFY1 RUNX1 RXFP3 RYR1 RYR2 S100PBP SAA2 SAAL1 SACK1A SACK1B SAE1 SAGE1 SAMD12 SAMD13 SAMD3 SAMD8 SAMSN1 SAP30L SAXO1 SBF2 SBNO1 SC5D SCAF4 SCAPER SCARF1 SCMH1 SCML4 SCN1A SCPEP1 SCYL2 SDC4 SDCBP2 SDF4 SDK1 SDK2 SEC14L1 SEC14L3 SEC16B SEC24A SELENOS SEMA3A SEMA3D SEMA3E SEMA5A SERPINA1 SF3A1 SFXN5 SGCD SGCZ SGO2 SGPP1 SGTA SH3BGRL SH3GL3 SH3PXD2A SH3RF1 SH3RF2 SHANK2 SHB SHC3 SHTN1 SIPA1L3 SIRPA SIX3 SKAP1 SKIL SLC10A6 SLC10A7 SLC12A2 SLC14A2 SLC16A1 SLC16A7 SLC16A8 SLC20A2 SLC22A14 SLC23A1 SLC24A2 SLC24A3 SLC24A4 SLC25A13 SLC25A33 SLC26A8 SLC2A13 SLC30A7 SLC35A1 SLC35D4 SLC35F1 SLC37A3 SLC39A11 SLC39A13 SLC39A4 SLC44A3 SLC44A5 SLC45A4 SLC4A10 SLC4A4 SLC4A7 SLC68A1 SLC6A12 SLC6A6 SLC8A1 SLC8B1 SLC9A9 SLCO1B1 SLCO2B1 SLFN12L SLFNL1 SMAD3 SMAD4 SMAP2 SMARCA4 SMARCAD1 SMARCC1 SMC6 SMCHD1 SMG5 SMG7 SMIM20 SMIM21 SMU1 SMYD3 SNAP23 SNAPC3 SND1 SNED1 SNF8 SNRPA1 SNTB2 SNX11 SNX14 SNX29 SNX31 SORCS1 SOS2 SOX13 SOX5 SP100 SP6 SPAG16 SPAG17 SPAG9 SPAST SPATA3 SPATA31F3 SPATC1 SPCS1 SPECC1 SPECC1L SPEF2 SPEN SPG21 SPIDR SPINK13 SPINT2 SPMAP2L SPMIP8 SPOCK1 SPSB1 SPTAN1 SPTB SPTBN1 SPTBN4 SQLE SRBD1 SRPK1 SRRM1 SS18 SSPN ST6GAL2 ST7 ST7L STAG1 STAG3 STAT4 STAT5B STEAP1B STEAP2 STIM1 STK10 STK3 STK40 STMN1 STON2 STOX2 STPG2 STXBP4 STXBP5 STXBP5L STXBP6 SUCLA2 SUCLG2 SUGCT SUMF1 SUN1 SUN3 SUPT3H SUSD5 SYCP2L SYN3 SYNE1 SYNGR3 SYNJ2 SYS1 SYT12 SYT14 SYT16 SYT7 SYT9 TAB1 TACR1 TAF11 TAFA1 TAFA2 TANC2 TANGO2 TANGO6 TAOK1 TAOK3 TBC1D16 TBC1D22A TBC1D2B TBCA TBL1XR1 TBX15 TBX19 TBXAS1 TCF12 TCF7L1 TCF7L2 TDRD3 TDRP TECPR2 TEF TEK TEKT2 TENM2 TEP1 TERB1 TESC TEX14 TEX2 TEX35 TEX9 TFEC TGFBR2 TGIF1 THADA THAP6 THOC2 THSD4 THSD7A TIA1 TIAM2 TJAP1 TJP3 TLE1 TLE3 TLK2 TLN2 TM4SF4 TM6SF1 TMC4 TMC7 TMCC1 TMCC3 TMEFF2 TMEM106A TMEM131 TMEM132C TMEM135 TMEM167A TMEM200C TMEM232 TMEM260 TMEM64 TMEM94 TMPRSS11F TMPRSS15 TMPRSS2 TMTC1 TNIP3 TNPO1 TNPO3 TNR TOP1 TOP1MT TOP3A TOR1A TP53BP2 TPGS2 TPM2 TPO TPTE TRAF6 TRAK1 TRAP1 TRAPPC12 TRAPPC3 TRAPPC3L TRDN TRHDE TRIM2 TRIM29 TRIM36 TRIML2 TRIOBP TRIP12 TRIT1 TRMT10C TRMT2A TRPC5 TRPV2 TRPV5 TSHZ2 TSLIG3A TSNARE1 TSPAN13 TSPAN2 TSPAN9 TSPOAP1 TTBK2 TTC28 TTC32 TTC34 TTC39B TTC39C TTC7B TTLL5 TTLL6 TTPA TTYH2 TTYH3 TUBB8 TULP3 TWIST2 TXNDC5 TYRO3 UBAP2L UBE2K UBE2Z UBE3D UBE4B ULK2 UNC13B UNC45A UNC5C UNK UNKL UPK3B USH2A USP13 USP14 USP25 USP32 USP34 USP54 USP8 UTP18 UTP4 UTY VAPA VAT1 VAV2 VAV3 VEGFB VEGFC VOPP1 VPS13B VPS13D VPS26C VPS29 VPS51 VTCN1 VWF WARS2 WDFY1 WDFY2 WDHD1 WDR20 WDR45B WDR47 WDR7 WDR70 WDTC1 WFIKKN2 WIPF3 WNK1 WNK4 WNT2B WNT5B WRNIP1 WWC2 WWOX WWTR1 XKR4 XKR7 XPO4 XPR1 XRRA1 XXYLT1 XYLB YAP1 YPEL1 YPEL2 YTHDC1 YWHAG YWHAZ ZBBX ZBED4 ZBTB20 ZBTB21 ZBTB38 ZBTB44 ZBTB8A ZC3H15 ZCCHC7 ZDHHC11 ZDHHC7 ZEB1 ZFAT ZFHX3 ZFP69 ZKSCAN5 ZMAT4 ZMYND11 ZNF107 ZNF225 ZNF257 ZNF273 ZNF28 ZNF280C ZNF318 ZNF365 ZNF382 ZNF385C ZNF385D ZNF407 ZNF438 ZNF44 ZNF474 ZNF493 ZNF521 ZNF527 ZNF529 ZNF536 ZNF565 ZNF567 ZNF568 ZNF618 ZNF681 ZNF736 ZNF793 ZNF804A ZNF804B ZNF814 ZNF827 ZNF91 ZNHIT3 ZNRF3 ZPLD1 ZRANB3 ZSCAN18 ZSWIM5 ZWILCH ZYG11A

Column: NIHMS1625804-supplement-Table_S4.xlsx-Structural_Variants-Unnamed_46
Caption: analysis established that KRASG12D heterozygotes and homozygotes were present across both subtypes (Figure S1C; **Table S4**)
Genes (1865): A1CF AAAS ABCA12 ABCA5 ABCA8 ABCA9 ABCB4 ABCB5 ABCC11 ABCC3 ABCC8 ABCC9 ABHD3 ABI1 ABLIM3 ACACA ACBD4 ACER1 ACER3 ACOXL ACSBG1 ACTN4 ACVR2A ACYP2 ADAM12 ADAM2 ADAM22 ADAM32 ADAMTS12 ADAMTS2 ADAMTS20 ADAMTS3 ADAMTS7 ADAMTSL1 ADARB1 ADARB2 ADCY9 ADCYAP1 ADGB ADGRB3 ADGRE1 ADGRE3 ADGRL2 ADGRL3 ADIPOR1 ADK AEBP2 AFAP1L1 AFF1 AFF3 AFG1L AGAP3 AGBL1 AGBL4 AGO2 AGO3 AGPAT1 AGR2 AGR3 AHNAK2 AHRR AKAP13 AKAP6 AKAP9 AKT3 ALDH1A1 ALDH1A2 ALDH3A2 ALK ALKBH5 ALMS1 AMN1 ANAPC10 ANAPC11 ANGPT4 ANK2 ANK3 ANKH ANKIB1 ANKRD11 ANKRD18A ANKRD27 ANKRD33B ANKRD36 ANKRD44 ANKRD45 ANKRD6 ANKS1B ANKUB1 ANLN ANO2 ANO3 ANO4 ANO5 ANXA4 ANXA6 AOPEP AP1M2 AP1S3 AP2A1 AP2B1 AP3D1 APBA1 APBA2 APOH APPBP2 AQR ARB2A ARF4 ARFGEF2 ARHGAP15 ARHGAP21 ARHGAP22 ARHGAP23 ARHGAP24 ARHGAP27 ARHGAP32 ARHGAP35 ARHGAP42 ARHGAP6 ARHGEF11 ARHGEF3 ARHGEF38 ARHGEF7 ARID1A ARID2 ARID3A ARID4B ARID5B ARIH1 ARL1 ARL10 ARL13B ARL5A ARL5B ARMC7 ARMH3 ARNT2 ARPP21 ARRB1 ARRDC4 ARSG ASAP2 ASCC1 ASIC2 ASPH ASPSCR1 ASRGL1 ASTN1 ASXL3 ATE1 ATF3 ATG10 ATN1 ATP13A4 ATP1B1 ATP1B2 ATP2A2 ATP2B2 ATP4B ATP8B1 ATP8B4 ATR ATRNL1 ATRX ATXN10 ATXN7 AUTS2 AXDND1 B4GALNT2 B4GALNT3 B4GALT1 B9D1 BAALC BABAM2 BAG3 BAGE4 BAHCC1 BAIAP2 BANP BARX2 BAZ1A BBS9 BBX BCAS3 BCAS4 BCAT1 BCL2L2-PABPN1 BCOR BEGAIN BEND6 BICC1 BICD1 BIN1 BIN3 BLK BLTP1 BMP6 BMP7 BMPER BMPR2 BNC2 BORCS5 BRCA1 BRCA2 BRD1 BRI3 BRIP1 BRME1 BTBD1 BTBD8 BTBD9 BTRC BUB1 C10orf90 C16orf90 C1GALT1 C1RL C1orf52 C2CD2 C2CD3 C7 C8orf34 CA10 CA12 CA3 CABCOCO1 CABIN1 CACNA1A CACNA1B CACNA1G CACNA2D3 CACNB3 CACNB4 CACNG3 CACNG4 CACNG5 CAD CADM2 CADM4 CADPS2 CALN1 CAMK4 CAMTA1 CANT1 CAPN15 CAPN8 CAPRIN1 CAPRIN2 CAPZA1 CAPZA2 CARD10 CARD11 CASK CASP10 CASQ2 CASS4 CAST CATIP CATSPERB CBLB CBX1 CBX2 CBX3 CBX8 CCDC102B CCDC137 CCDC148 CCDC15 CCDC171 CCDC3 CCDC39 CCDC40 CCDC57 CCDC6 CCDC61 CCDC7 CCDC77 CCDC85C CCDC88A CCDC91 CCM2L CCNL2 CCNY CCSER1 CCSER2 CCT7 CD36 CD55 CD82 CDC25A CDC34 CDC40 CDC42BPA CDC42BPB CDC42EP1 CDC42EP4 CDCA4 CDH12 CDH13 CDH18 CDH19 CDH2 CDH22 CDK11B CDK14 CDK17 CDK20 CDK5RAP3 CDK8 CDKAL1 CDKL3 CDKN2A CDKN2B CDR2L CEACAM1 CEACAM3 CELF2 CENPQ CEP112 CEP128 CEP164 CEP170 CEP70 CEP76 CEP95 CFAP69 CGNL1 CHCHD3 CHD2 CHD8 CHFR CHIA CHMP2B CHMP4C CHN2 CHODL CHORDC1 CHP1 CHRM3 CHRNA9 CHRNB3 CHST12 CHST8 CHST9 CHSY1 CHURC1-FNTB CIB2 CIB4 CILP CIT CKAP2L CKAP4 CKAP5 CLCN4 CLDN12 CLIC5 CLIC6 CLIP2 CLMN CLMP CLN8 CLNK CLNS1A CLOCK CLPTM1 CLTA CLTC CLVS1 CMIP CNBD1 CNKSR3 CNOT12 CNTLN CNTN1 CNTN3 CNTN5 CNTNAP2 COL11A1 COL12A1 COL14A1 COL18A1 COL1A1 COL22A1 COL4A1 COL4A4 COL5A2 COL6A5 COQ8A COQ8B CORIN CPB1 CPNE4 CPQ CPSF2 CRACDL CREB5 CRHR1 CRIP2 CRNKL1 CRPPA CRTAM CRTC3 CSMD1 CSMD3 CSRP3 CSTF3 CSTL1 CTCF CTDP1 CTNNA2 CTNNA3 CTNNBIP1 CTNND2 CTSB CTTNBP2NL CUEDC1 CUL2 CUL4B CUTC CWC22 CWC27 CYBRD1 CYP2A7 CYP2C19 CYP2F1 CYP39A1 CYTH1 CYTH3 CYYR1 DAB2IP DACH1 DACT3 DAG1 DAPK2 DCAF10 DCAF12 DCAF8L2 DCBLD1 DCC DCDC2 DCLK1 DDHD1 DDX25 DDX3X DEAF1 DENND1A DENND2B DENND3 DENND5B DENND6A DEPDC4 DEPDC5 DEUP1 DHX35 DHX40 DHX58 DHX8 DIAPH2 DIAPH3 DIP2B DIP2C DIS3L2 DISC1 DIXDC1 DKK2 DLC1 DLG2 DLG5 DLGAP1 DLGAP2 DLGAP3 DLGAP4 DMD DMRTA1 DMTF1 DNAAF11 DNAH14 DNAH2 DNAH6 DNAI7 DNAJA1 DNAL1 DNASE1 DNHD1 DOC2B DOCK10 DOCK4 DOCK8 DOK6 DPF3 DPH6 DPP10 DPP3 DPP6 DPPA4 DPY19L4 DPYD DRAM1 DRC11 DSCAM DSCAML1 DST DTNA DTWD1 DTX1 DUS2 DUSP2 DUSP22 DUSP26 DYNC1I1 DYNC2H1 DYRK1A DZANK1 EBF1 EBF3 EDA EDEM2 EFTUD2 EGF EGFR EHBP1 EHD2 EIF2B5 EIF3A EIPR1 ELAPOR2 ELF1 ELF4 ELMO1 ELP4 EML1 EML6 ENDOD1 ENDOV ENOPH1 ENOX2 ENTHD1 ENTPD3 ENTREP2 EPB41L2 EPB41L3 EPC1 EPC2 EPHA3 EPHA7 EPHB4 EPN1 EPN2 EPS8 EPSTI1 ERBB4 ERC1 ERG ERICH1 ERN1 ERP44 ESR2 ESRP1 ESRRG ETV4 ETV5 EVA1C EVI5 EXOC4 EXOSC10 EXT1 EYA4 EYS EZH1 F10 F11R F13A1 F8 FAAP100 FAF1 FAM117A FAM135B FAM171A2 FAM180A FAM20A FAM227B FARP2 FASN FAXC FBF1 FBLIM1 FBLN1 FBN2 FBN3 FBXL17 FBXL20 FBXO25 FBXO36 FBXO43 FBXW11 FCHSD2 FCRL6 FCRLA FDFT1 FER1L6 FGD4 FGF12 FGF13 FGF9 FGGY FHIT FHOD3 FKBP5 FLI1 FLT1 FLVCR2 FMN1 FMN2 FMO1 FN3KRP FOLR1 FOXK2 FOXO3 FOXO6 FOXP1 FOXP2 FRAS1 FREM2 FRMD4A FRMD5 FRMPD1 FRMPD3 FRY FRYL FSIP1 FSTL5 FUT3 FUT8 FUT9 FYB1 GAB1 GAB2 GAB4 GABRB1 GABRB3 GABRG3 GADL1 GALK1 GALNT13 GALNT14 GALNT5 GALNTL6 GATA4 GATA6 GATB GATC GATM GCLC GCSAML GDF15 GDPD1 GFPT2 GGA3 GJA3 GLCCI1 GLI2 GLIS1 GLIS3 GLO1 GLRB GLYAT GMDS GNA13 GNAI3 GNAL GNE GNG12 GNG2 GNG7 GNGT1 GNL2 GOLGA7 GOSR2 GPATCH2 GPC5 GPC6 GPCPD1 GPD1L GPHN GPM6A GPNMB GPR158 GPR37 GPRC5C GRB10 GREB1L GRHL2 GRID1 GRID2 GRID2IP GRIK1 GRIK2 GRIK4 GRIN2D GRIP1 GRK3 GRM5 GRM7 GRM8 GSAP GSG1L GSPT1 GSTM2 GTF3C4 GTPBP10 GYG1 HACD4 HAO2 HAUS2 HAUS6 HCN1 HCN2 HCRTR2 HDAC2 HDAC4 HEATR3 HEATR6 HECTD4 HELLS HELZ HERC2 HEXA HGS HGSNAT HID1 HIF3A HIP1 HIP1R HIPK2 HIVEP3 HJURP HLA-B HLTF HMG20A HMGCR HMGCS1 HMMR HNRNPA1 HNRNPA1L2 HNRNPUL1 HORMAD2 HOXC4 HPSE2 HRH1 HS2ST1 HS3ST3B1 HS3ST4 HSF2BP HSF5 HSP90B1 HSPG2 HSPH1 HTR7 HUNK HYDIN IARS1 ICA1 IDE IFI27 IFIH1 IFT122 IFT38 IFT43 IFT57 IFT74 IFT80 IFTAP IGF2BP1 IGFBP7 IGSF11 IGSF23 IL12RB1 IL15 IL15RA IL1RAPL1 IL1RAPL2 IL23R IL2RB IL34 ILRUN IMMP2L IMPACT ING5 INPP4B INPP5A INPP5B INTS12 INTS2 INTS7 INTU IQCH IQCK IQGAP3 IQUB IRAG1 IREB2 ITCH ITGA4 ITGAV ITGB1 ITGB3 ITGB4 ITGB5 ITGBL1 JADE2 JAK2 JPH1 KANK4 KANSL1 KAT7 KATNAL1 KATNIP KCNA2 KCNAB1 KCNB2 KCND3 KCNG3 KCNH7 KCNH8 KCNJ1 KCNJ16 KCNK10 KCNMA1 KCNMB2 KCNN3 KCNQ4 KCTD16 KCTD8 KDELR3 KDF1 KDM1A KDM4C KDM5A KDM5D KDM6A KHDC1 KHDRBS2 KIAA0753 KIAA0825 KIAA1210 KIAA1217 KIAA1328 KIF11 KIF16B KIF23 KIF24 KIF26B KIF3C KIF4A KIF6 KIFAP3 KIRREL3 KLF5 KLHDC1 KLHL1 KLHL10 KLHL18 KMT2C KMT5B KRAS KRT75 KRTAP4-7 KSR1 KTN1 KYAT3 KYNU L3MBTL4 LAMA3 LAMA5 LAMB4 LAMP1 LARGE1 LCA5 LCK LDAH LDLR LGI2 LHPP LINGO1 LINGO2 LIPC LIPE LIPH LIPI LITAF LLGL2 LMNB2 LMO7 LNPEP LOXHD1 LPL LPO LPP LRBA LRCH1 LRFN5 LRGUK LRMDA LRP1B LRP3 LRP6 LRRC23 LRRC39 LRRC3B LRRC4C LRRK1 LRRTM4 LSAMP LSM11 LSR LSS LTBP2 LTN1 LUC7L2 LUC7L3 LUZP1 LUZP2 LYPD3 LZIC LZTS1 M1AP MAB21L3 MACROD2 MAFG MAG MAGI1 MAGI2 MAGI3 MALRD1 MAML3 MANSC1 MAP1LC3B MAP2K3 MAP2K4 MAP2K5 MAP2K6 MAP3K1 MAP3K10 MAP3K13 MAP3K15 MAP3K2 MAP4K1 MAP4K3 MAPK1 MAPK14 MAPK8IP3 MAPKAPK2 MAPKAPK5 MAPT MAST3 MAST4 MBNL1 MBNL2 MBTD1 MC2R MCF2L MCF2L2 MCTP1 MCU MCUB MDGA2 MECOM MED1 MED15 MED16 MED9 MEGF11 MEIS2 MELK MET METAP1D MGAT4C MGAT5 MGLL MGMT MIB1 MICALL1 MICU1 MID2 MIDEAS MINDY4B MIPEP MIPOL1 MKLN1 MLIP MLLT1 MLLT10 MLLT3 MMP15 MMP16 MNAT1 MON2 MPDZ MPP3 MRAP2 MREG MROH1 MROH7 MROH9 MRPL45 MRPS22 MRPS9 MSH2 MSI2 MTA3 MTAP MTCL1 MTDH MTFMT MTFR1 MTHFD1 MTM1 MTREX MTUS1 MXRA7 MYADM MYBL2 MYL12B MYLK MYO18A MYO1E MYO3A MYO5B MYO9A MYO9B MYOCD MYOM1 MYT1L N4BP2 NAALADL2 NALCN NALF1 NAP1L4 NAPG NARS2 NASP NAV2 NBEA NBR1 NCALD NCEH1 NCMAP NCOA3 NCOR1 NCOR2 NDRG3 NDUFB6 NEB NEBL NECAB1 NECAB3 NECTIN1 NECTIN2 NEFH NEGR1 NEK1 NEK10 NEK7 NELL1 NELL2 NEMF NETO1 NF1 NF2 NFIC NFIX NFYC NHS NHSL1 NIPAL2 NKAIN2 NKD1 NLGN1 NLGN4X NMNAT2 NNMT NOL11 NOMO1 NOS1 NOSTRIN NOTCH2 NOX4 NPAS3 NPSR1 NPTN NPTX2 NR3C2 NR4A1 NR6A1 NREP NRG1 NRG2 NRG3 NRIP1 NRIP2 NRXN1 NRXN2 NRXN3 NSG2 NSUN7 NTM NTNG1 NUBPL NUCB2 NUDCD3 NUDT12 NUDT3 NUMBL NUP160 NUP210L NUP85 NUP98 NWD1 NWD2 NXN NXPE3 NXPH1 NYAP2 NYNRIN OCA2 ODAD2 OIP5 OLFM3 OPA3 OPCML OR2L13 OR52A1 OS9 OSBPL1A OSBPL5 OTOP2 OTOP3 OTUD1 OTUD4 OXR1 P4HB PABPC1 PACRG PACS1 PAG1 PAK1 PAK5 PAK6 PALLD PALM2AKAP2 PAPLN PAQR5 PARD3 PARD3B PARL PARVB PAX5 PAX6 PAXIP1 PC PCBP3 PCDH10 PCDH11X PCDH15 PCDH19 PCDH7 PCDH9 PCED1B PCM1 PCMT1 PCNT PCNX2 PCYT2 PDE4B PDE4D PDE4DIP PDIA5 PDPR PDS5A PDSS2 PDZD2 PDZRN4 PEAK1 PEX1 PEX14 PEX5L PFDN1 PGAP3 PGAP4 PGR PHACTR1 PHACTR3 PHF2 PHF20L1 PHF21A PHF3 PHF6 PHF7 PHKB PHLPP1 PHYHIPL PI16 PIBF1 PIGL PIGX PIK3R3 PIP5K1C PITPNC1 PKD1 PKHD1 PKM PKN1 PKNOX2 PKP2 PLA2G15 PLA2G4A PLA2G4C PLB1 PLCB4 PLCD3 PLCG1 PLCH1 PLCL1 PLCXD3 PLCZ1 PLD3 PLEC PLEKHA2 PLEKHA5 PLEKHA6 PLEKHG4B PLK5 PLPP3 PLPPR4 PLSCR4 PLXDC2 PLXNA2 PLXNA4 PLXNC1 PMEPA1 PMFBP1 PNPLA7 POC1A POC1B POLD3 POLR3G POP4 POT1 POU2AF1 POU2F2 POU6F2 PP2D1 PPARA PPFIA1 PPFIA2 PPIE PPM1D PPM1E PPM1N PPME1 PPP1R13L PPP1R9A PPP2R2D PPP3R1 PPP6R3 PRDM15 PRDM16 PRKCA PRKCE PRKCI PRKD3 PRKG1 PRKN PRPF8 PRPS1 PRPSAP2 PRR15L PRR5L PRRC2A PRRC2B PRRG4 PRTG PSD PSG5 PSIP1 PSMA5 PSMA8 PSMB9 PSMD5 PSMF1 PTBP2 PTBP3 PTDSS2 PTEN PTK2 PTPN1 PTPN13 PTPN14 PTPRB PTPRC PTPRD PTPRG PTPRM PTPRN2 PTPRQ PTPRR PTPRT PTPRZ1 PUF60 PUM2 PUM3 PXDNL QRSL1 QSER1 RAB10 RAB11FIP3 RAB11FIP5 RAB27B RAB2A RAB31 RAB37 RAB3IP RAB40B RAB8B RABGAP1L RAD18 RAD23A RAD51B RAD51C RAD54B RALGAPA2 RALGAPB RALYL RANBP17 RAP1GDS1 RAPGEF2 RARRES1 RASA2 RASGRF1 RASL10B RASSF5 RB1 RBBP5 RBBP8 RBFOX1 RBFOX3 RBL2 RBM23 RBMS3 RECK RECQL5 RELN RETREG1 REV3L RFC2 RFX3 RGL1 RGMA RGS12 RGS3 RGS6 RGS9 RGS9BP RHBDF2 RHBG RHOA RHOD RHPN2 RIC3 RIMS1 RIMS2 RIPK1 RIPK2 RIPOR3 RNF111 RNF139 RNF157 RNF169 RNF170 RNF213 RNF216 RNF220 RNLS ROBO1 ROBO2 ROCK1 ROPN1L ROR1 RPGRIP1L RPH3AL RPL3 RPL37A RPRD1B RPS24 RPTOR RREB1 RSBN1 RSF1 RTCA RTF1 RTN3 RTN4 RUFY1 RWDD4 RYR1 RYR2 RYR3 SAE1 SAGE1 SAMD12 SAMD3 SAMD8 SAMSN1 SAP30BP SAP30L SARM1 SAXO1 SAXO5 SBF2 SBNO1 SBNO2 SBSPON SC5D SCAF1 SCAF11 SCAF4 SCAPER SCARA3 SCGB2B2 SCMH1 SCML4 SCN1A SCUBE1 SDC4 SDCBP2 SDK1 SDK2 SEC14L1 SEC16B SECTM1 SEL1L2 SELENOT SEMA3A SEMA3D SEMA3E SEMA5A SENP7 SERP1 SERPINA1 SERPINA5 SGCZ SGTA SH3BGRL SH3BGRL2 SH3BP5 SH3GL3 SH3PXD2B SH3RF1 SHANK2 SHQ1 SHTN1 SIGLEC7 SIPA1L3 SIRT7 SKAP1 SKIL SLC10A7 SLC12A2 SLC14A2 SLC16A1 SLC16A7 SLC16A8 SLC1A7 SLC20A2 SLC22A14 SLC22A23 SLC22A24 SLC24A3 SLC24A4 SLC25A13 SLC25A19 SLC25A33 SLC25A5 SLC26A5 SLC27A6 SLC35D4 SLC35F1 SLC38A10 SLC38A12 SLC38A4 SLC38A6 SLC39A11 SLC39A13 SLC39A2 SLC43A2 SLC4A10 SLC4A4 SLC67A1 SLC6A12 SLC6A4 SLC8B1 SLC9A8 SLC9A9 SLFN11 SLFN12L SLFN13 SLFNL1 SMAD3 SMAD4 SMARCC1 SMARCD1 SMC6 SMCHD1 SMG5 SMIM14 SMO SMPD3 SMU1 SMURF2 SMYD3 SNAPC3 SNCA SND1 SNED1 SNTG1 SNX1 SNX11 SOCS7 SOD2 SORCS1 SORCS3 SOX13 SOX5 SPACDR SPAG1 SPAG16 SPAG17 SPAG9 SPAST SPATA21 SPATA3 SPATC1 SPECC1 SPECC1L SPEF2 SPIDR SPINT1 SPIRE2 SPOCK1 SPTAN1 SPTB SPTBN1 SPTBN4 SPTLC3 SPTY2D1 SQLE SRBD1 SRCAP SREK1IP1 SRPK1 SSPN ST6GAL2 ST7 ST8SIA2 STAG1 STAT3 STAT5B STEAP1 STEAP2 STIM1 STK10 STK11 STK24 STK3 STON2 STOX2 STPG2 STRADA STRN4 STXBP1 STXBP4 STXBP5 STXBP5L STXBP6 SUGCT SUMF1 SUN1 SUPT3H SUPV3L1 SUSD4 SUSD5 SV2C SYCP2 SYMPK SYN3 SYNDIG1 SYNE1 SYNGR3 SYNJ2 SYT14 SYT16 SYT7 SYT9 TAB1 TACR1 TADA2A TAF1 TAF11 TAFA1 TAFA2 TAL1 TANC2 TANGO2 TAOK1 TAOK3 TBC1D16 TBC1D22A TBCD TBX15 TBXAS1 TCF12 TDRD3 TECPR2 TEK TENM2 TENT2 TENT5A TERB1 TESC TEX14 TEX35 TEX9 TFEC TGFB3 TGFBR2 THADA THAP3 THOC1 THOC2 THOC7 THSD4 THSD7A TIAM2 TJAP1 TLCD4 TLE1 TLE3 TLK2 TLN2 TLR5 TM6SF1 TMC4 TMC5 TMCC3 TMEFF2 TMEM106A TMEM108 TMEM11 TMEM128 TMEM130 TMEM131 TMEM132C TMEM132E TMEM179 TMEM200C TMEM243 TMEM266 TMEM53 TMEM64 TMEM94 TMPRSS11F TMPRSS15 TMTC1 TNC TNFSF10 TNK2 TNPO1 TNPO3 TNRC6C TOM1L2 TOP1 TOP1MT TOP3A TOR1A TP53 TP53BP2 TPGS1 TPM1 TPO TPP1 TPTE TRABD2B TRAF6 TRAPPC3 TRAPPC3L TRAPPC8 TRDN TRHDE TRIM29 TRIM37 TRIM55 TRIM67 TRIOBP TRIP12 TRIT1 TRMT10C TRMT2A TRPT1 TRPV2 TRPV5 TSGA10 TSHZ2 TSLIG3A TSNARE1 TSNAX TSPAN13 TSPAN17 TTBK2 TTC21A TTC28 TTC34 TTC39B TTC39C TTC7B TTLL6 TTLL7 TTN TTPA TTYH3 TUBGCP6 TULP3 TUT4 TWIST2 TXNDC5 TXNIP TYRO3 TYW3 UBASH3B UBE2K UBE2Z UBE3D UBN1 ULK2 UNC13A UNC13B UNC13C UNC45A UNC5C UNK UNKL UPK3B USH2A USP25 USP32 USP34 USP35 USP48 USP54 USP8 USP9X UST UTP18 UTY VAPA VAV1 VAV2 VAV3 VEGFB VMP1 VNN2 VOPP1 VPS13B VPS29 VWC2L WARS2 WASHC5 WDFY1 WDHD1 WDR20 WDR3 WDR45B WDR47 WDR7 WDR70 WDR89 WDTC1 WFIKKN2 WNK1 WNT2B WNT3 WNT5B WRNIP1 WWOX WWTR1 XKR4 XKR7 XPO4 XRCC4 XRCC5 XXYLT1 XYLT1 YAP1 YJU2B YPEL1 YPEL2 YTHDC1 YWHAG ZBBX ZBTB16 ZBTB20 ZBTB38 ZBTB4 ZBTB44 ZBTB8A ZC2HC1A ZC2HC1C ZCCHC7 ZDHHC11 ZDHHC7 ZEB1 ZFAT ZFHX3 ZFP69 ZGRF1 ZKSCAN1 ZKSCAN5 ZMAT4 ZNF134 ZNF225 ZNF248 ZNF273 ZNF28 ZNF318 ZNF335 ZNF350 ZNF365 ZNF385D ZNF407 ZNF423 ZNF474 ZNF507 ZNF536 ZNF618 ZNF652 ZNF675 ZNF696 ZNF705A ZNF724 ZNF727 ZNF768 ZNF793 ZNF804A ZNF804B ZNF827 ZNF829 ZNF91 ZNG1E ZNG1F ZNRF3 ZPLD1 ZRANB3 ZSCAN18 ZWILCH ZYG11A
